Paper: PMC12477051
Gene lists read by software from the paper's tables and supplementary files (Rummagene). Names were converted to human gene symbols, whatever the organism studied; row order is not kept.

Column: 41388_2025_3530_MOESM1_ESM.pdf-4-Gene
Genes (12): MAML2, MCC, RUNX2, ALDH1A3, FOSL1, IRS2, SP100, FAM3C, FOSL2, FOSB, PMEPA1, EMP1

Column: 41388_2025_3530_MOESM1_ESM.pdf-7-Gene_Name
Genes (12): MCC, FOSL2, FOSL1, SP100, EMP1, FAM3C, ACTB, MAML2, FOSB, IRS2, ALDH1A3, PMEPA1
